Gene lists read by software from the paper's tables and supplementary files (Rummagene). Names were converted to human gene symbols, whatever the organism studied; row order is not kept.

Genes (21): ABLIM2, ACADS, ADARB2, ADH1B, AGBL4, ATF7, ATXN2, BIRC6, CFAP410, CMBL, COL24A1, CUBN, DGKI, DIP2B, DNAH17, DNAH9, DOCK2, DOK6, DOP1A, ELF5, ELMO1
Column: mmc1.pdf-0-Gene_names; mmc3.pdf-106-Gene_names

Genes (35): ERICH6B, EXT2, FRMPD2, GGNBP2, GNG7, HOMER1, HSPBAP1, KCNH7, KIF5A, MAPK9, MCC, ME2, MIER2, MR1, MSI2, MSRA, NARS2, NDST1, NDUFC2-KCTD14, NFE2L2, NTN1, NUBPL, OCA2, P3H2, PALLD, PBX1, PCDH9, PCNX2, PDE11A, PHF21B, PITPNC1, PKD1L2, PPP2R2D, PRKN, RASSF3
Column: mmc1.pdf-1-ERGIC1; mmc3.pdf-107-ERGIC1

Genes (28): RBMS3, RGS7, RMI2, RXFP1, SAMM50, SARM1, SCFD1, SDR9C7, SETD2, SH3BP2, SLC10A7, SORL1, SPACA3, SPC25, SPIRE1, SRGAP1, SYCP2, SYNPO2, TBK1, TG, THSD7B, TMEM170B, TMEM178B, TNIP1, UNC13A, WIPI2, ZBTB49, ZFYVE28
Column: mmc1.pdf-2-RASSF3; mmc3.pdf-108-RASSF3

Genes (19): ABLIM2, BIRC6, DIP2B, DNAH17, ELF5, ELMO1, KIF5A, ME2, MIER2, NARS2, NDUFC2-KCTD14, OCA2, P3H2, PRKN, RGS7, SAMM50, SDR9C7, SLC10A7, TNIP1
Column: mmc1.pdf-5-Gene_name; mmc3.pdf-111-Gene_name

Genes (22): ADH1B, ATF7, DGKI, ERGIC1, FRMPD2, HSPBAP1, MSI2, NFE2L2, PCDH9, PCNX2, PPP2R2D, RASSF3, RMI2, SARM1, SORL1, SPACA3, SRGAP1, TBK1, THSD7B, TMEM178B, TNIP1, ZBTB49
Column: mmc1.pdf-6-ENSG00000253288; mmc3.pdf-112-ENSG00000253288

Genes (25): ADARB2, DNAH9, DOCK2, DOK6, DOP1A, ERICH6B, HOMER1, KCNH7, MCC, MR1, NDST1, NTN1, PBX1, PDE11A, PHF21B, PITPNC1, PKD1L2, RASSF3, SCFD1, SH3BP2, SPC25, SPIRE1, SYCP2, UNC13A, ZFYVE28
Column: mmc1.pdf-7-Intergenic; mmc3.pdf-113-Intergenic

Genes (21): ACADS, AGBL4, ATXN2, CFAP410, CMBL, COL24A1, CUBN, EXT2, GGNBP2, GNG7, MAPK9, MSRA, NUBPL, PALLD, RBMS3, RXFP1, SETD2, SYNPO2, TG, TMEM170B, WIPI2
Column: mmc1.pdf-8-Intergenic; mmc3.pdf-114-Intergenic

Genes (37): ABLIM2, ADCYAP1R1, BSN, C9orf72, CACNA1B, CAMKV, CDH22, CDHR1, CLASP2, CLVS2, CNTN2, DIP2B, DNAH17, DOCK3, KCNC1, KCNQ2, KIF1A, KIF1B, KIF5A, LGI3, MAPK4, ME2, NCAN, OCA2, OTUD7A, PHF24, PRKN, RIMS3, SAMM50, SDR9C7, SEPTIN3, SLC8A2, SNCB, TMEM151B, TRIM9, TUBB4A, VSTM2B
Column: mmc1.pdf-11-Gene; mmc3.pdf-117-Gene

Genes (21): ACTL6B, CELSR2, CNTN1, CPLX2, GDAP1L1, GNAL, GPM6B, GRIA2, INA, KCNA2, KCNJ9, KIF5C, MMD2, NEFM, NSG1, PLP1, RBFOX1, SLC35F1, STMN4, WNK2, ZDHHC22
Column: mmc1.pdf-12-NDRG4; mmc3.pdf-118-NDRG4

Genes (21): ABCG4, ADAM22, ATP2B3, CA11, CHRNB2, CLASP1, CTNNA2, DUSP26, ELMOD1, GNG3, HAPLN2, LRRC4B, MAST1, NOL4, PAFAH1B1, PAK5, PTPRZ1, SH3GL2, SYT4, ZCCHC12, ZNF536
Column: mmc1.pdf-13-Unnamed_2; mmc3.pdf-119-Unnamed_2

Genes (21): ADGRL3, ANK2, ATP1B2, B3GAT1, CADM2, CCDC177, CNTFR, FBXL16, GARNL3, GRIK3, GRIK5, LANCL1, PSD2, RAB3C, RUNDC3A, SCG3, SEZ6L, SYN1, UBE2QL1, UNC13A, ZDHHC11B
Column: mmc1.pdf-14-SOCS7; mmc3.pdf-120-SOCS7

Genes (21): ACTN2, ADAM11, ADGRL1, ATCAY, CHRNA4, ELAVL2, GABRG2, GAP43, GRID2, KCNJ4, PDZD4, PGBD5, PIP4K2B, POU3F3, RGS8, RUFY3, SLC6A11, SLIT1, SMIM10L2A, SOX8, SPTBN4
Column: mmc1.pdf-15-Unnamed_2; mmc3.pdf-121-Unnamed_2

Paper: PMC11605688
